Gene lists read by software from the paper's tables and supplementary files (Rummagene). Names were converted to human gene symbols, whatever the organism studied; row order is not kept.

Genes (14): TNFRSF19 PIANP EHMT2 TFF3 TNFRSF14 BRD2 ASAH2 CCL7 VEGFA CCL14 CDON L1CAM CXCL11 ECM1
Column: elife-61073-fig4-data2.xlsx-Sheet1-Unnamed_1
Caption: predictive of all-cause mortality in the first time interval of 10 or 15 years (**Figure 4—source data 2**)  Results from association of age-associated proteins with mortality considering interactions with time interval in the InCHIANTI study

Genes (24): ECM1 TNFRSF1B CCL7 CDON TNFRSF4 DCTN2 AFM B2M PIANP CXCL11 NTRK2 SERPINA4 L1CAM TNFRSF19 TNFRSF14 LCN2 MSTN ASAH2 KIT TFF3 GSN CCL14 EHMT2 VEGFA
Column: elife-61073-fig4-data2.xlsx-Sheet1-Unnamed_2

Genes (1219): F9 TPM1 CBX5 IGFBP6 CCN4 CAMK1D SST FCGR2A SBDS KLK11 GAS1 REG1A PDE11A EPHA2 GDNF CD33 NBL1 WNT7A SFTPD IFNB1 ICAM5 MMP3 HDGFL2 NRXN3 IL1RAP DSCAM ULBP3 AKR7A2 IL3RA IFNG CFB SKP1 EFNB1 GDF9 POR ACVR1B SPOCK2 COTL1 MAPK13 KLKB1 BCL2L2 THBS4 EPHA3 PRL CCL1 SIGLEC9 EIF4EBP2 CMPK1 YWHAZ LRRK2 CRTAM COLEC11 MMP12 PROC STAT1 SERPINA6 SLAMF6 RSPO2 CD209 NTRK2 CD200 HHLA2 PDGFRA FAP B2M IDS IGFBP3 IL27RA MSTN MAPKAPK3 PI3 EFNA2 ANGPTL3 LDHB CD5L CA10 GNS IL36R CCL19 DYNLRB1 DAPK2 THBS1 KLK4 TG CHI3L1 PRKCQ NUDCD3 TSLP EFNA5 FUT3 PARK7 NPPB TPO FGFR3 TNFRSF11B KAT6A CDKN1B IL20RA MMP9 CCL14 EPB41 SIGLEC14 H2AC25 FGR HCK F3 TOP1 TNNI3 MDH1 ATP5PO ADAM12 PPP3R1 SERPINA7 PPIF FGF1 DCN MCL1 IL1RAPL2 SHH CDH6 IL33R RAD51 ICAM1 SPINT1 SPP1 TNFRSF8 BMP10 CD83 FABP3 TPSB2 BCAN TNFSF18 GPC6 TLR4 CFD YWHAQ TNFRSF21 CSF1R ICAM3 KPNA2 CNTN1 IL10RB CLEC11A MSN PCSK9 SAA1 RETN CTSB CYP3A4 SCGB2A1 CAMK2B CD109 IL2 GDF5 CCN6 SOST UBE2N DDR1 EIF5 CCL21 AZU1 JAML NME1 PRKCD SERPIND1 KIT FSTL3 F7 CCL24 PPIE VSIR PDGFB PAK5 SIGLEC6 PSMA1 STAT3 AGER DNAJB1 FCAR ACE2 HBEGF ADSL MRC1 CXCL11 MAPK11 PROS1 RPS3A TF HSPA1A PAK3 BDNF DBNL MDK ARSA AKT2 SEMA6B TNFRSF6B PCSK7 HAMP ANGPT2 IL36A IL34 ANXA1 FGF9 DDX19B NGF VIP NID2 ISG15 IL22RA1 HGFAC HPX SLC25A18 CAPG DSC3 ADAMTS15 SIRPA TNFRSF14 PECAM1 SMAD2 NAAA PAK6 ARTN IL1R1 ADAMTS13 NOTCH2 PRSS27 LTA TNFRSF9 PRSS2 FCN1 TIMP1 CA6 SOD3 PDE1A CAT IFNL2 PRSS3 BIRC3 IGFBP1 KIR3DL2 LSAMP CASP10 NCAM1 RASA1 CLEC1B LGALS2 OPCML CA1 FLT3 PGAM1 MAPK14 EPHB2 SERPINC1 LCMT1 ENO1 S100A9 EIF4A3 MMP1 ENPP7 HK1 KRT18 CTSV SEMA5A UFC1 IDE NSFL1C PIM1 TNC IDUA XPNPEP1 ROBO2 RTN4R CPE P4HB IGFBP4 RNF43 GRAP2 HS6ST1 CD86 AGT LEPR JAG2 SSRP1 FGF17 NTN1 CSF3R TACSTD2 CCL8 RNASEH1 CFC1 SFN MICA CNDP2 GREM1 TNFRSF17 IL4 CTF1 SECTM1 S100A4 TGFBR2 PCNA CCL25 CHKB KPNB1 NTRK1 CD63 FABP1 C2 SPHK2 TNFSF4 IL1A TNFSF13B BCAR3 TIMP2 CD55 CSNK2A1 COMMD7 CD226 LMAN2 FASLG HAT1 CCL28 F2 CPNE1 PDCD1LG2 MST1 ARID3A DKK1 LTBR CD300C ACY1 KLK8 CPB2 EGF PYY BCAM ERBB3 SPTAN1 LCORL IL17RB BCL2 CD27 PDXP LY86 UBE2L3 SLAMF7 UBE2I PRDX6 AFP EREG ICOS ARPP19 TNFAIP6 RPS3 PRKCB MAP2K1 MSLN LRP8 DUSP3 MMP8 CTSE CRISP3 BMP7 SCARB2 CST6 HRG NPPA GZMB CD36 IGF2R LBP HPGD TNNI2 TFPI SEZ6L2 ANXA6 GSTP1 LEP GPNMB BPI UBC TNFRSF4 IMPDH2 MAPK1 GSN CDC37 PTGS2 PTH CTSD TFF1 TPSG1 HMGB1 CRLF2 AFM CST1 HMOX2 SIGLEC1 PRKCG CDH5 SPHK1 EIF4G2 IL16 POMC IL37 FAS OMD CCL3L1 FCER2 PGF CDH2 KLK5 CYCS EHMT2 RPS27A ESM1 TP53 RBM39 ANXA5 MBL2 F5 SERPINE2 NCR1 LGALS8 OSM AURKB FTCD CRIPTO VWF SERPINE1 HDAC8 FCGR3B PDE9A MMP14 IL10RA COL8A1 SERPINF2 SCARF2 HSD17B10 MIF BTC DLL1 FRZB RAN KLK13 DCTN2 CCL3 H3C1 CSF3 AHSG CCL23 MFRP MED1 UCHL1 SH2D1A GP6 FER MAPK8 SPOCK1 TXNDC12 NID1 PTK2 ACP1 TPM2 CADM3 KLK12 IL22RA2 ALB C3 HAVCR2 PIAS4 HIBADH IFNL1 HIPK3 EDAR LIN7B PAFAH1B2 CRK DKK4 MSR1 FGF19 TGM3 CD244 ENTPD1 STAB2 CALR EFEMP1 FCGR1A TNFSF14 APOM IL6 SCARF1 GPC2 KLRF1 MICB BOC FAM107A DPP7 PSMA2 NCR2 CD207 KLK14 CXCL12 TNFRSF10D CCL26 HMGCR MYBPC1 MIA CXCL8 TIE1 ETHE1 KNG1 BID IL5 PFDN5 HNRNPAB CCNB1 CD48 PRDX1 APP ING1 CASP2 NRXN1 KLK3 CHST2 IGFBP7 COL18A1 FGF16 FGF12 LYPD3 PSMD7 CD22 IL2RG MMP16 KRAS CA9 FCN2 AMIGO2 IFNA2 H2BC21 MATN3 GSTA3 EFNB3 ANGPT4 IL5RA ESR1 KLRK1 ERAP1 INS PLCG1 OLR1 SERPINA4 PIK3CG CXCL13 SLPI PLAU HSPA8 NTF3 SIRT2 BGN IRF1 VEGFD C1R TNNT2 IL7R ERBB4 PRTN3 LDLR PRDX5 NOTCH3 PDK1 ECE1 BMP1 IL1B CLIC1 INSR VTA1 PEBP1 YES1 PSPN FGF18 MB TNFRSF10A MPL CD40LG H2AZ1 KIRREL3 IL22 TNFRSF18 SEMA6A TIMP3 IL24 VAV1 CTSA PGD TMPRSS15 CST7 ANGPT1 IBSP PTN SOD2 CNTN2 CAMKK1 EPHA1 IL18R1 ALDOA IL17RC TNFSF8 PDE5A JAG1 CXCL1 TNFRSF10B FGF8 HJV IL15RA POSTN LTF ICAM2 MMP10 RARRES2 CCL27 LYVE1 MAP2K4 TNFSF11 IL17B C5 NAPA DLL4 NCR3 COLEC12 PLA2G1B RAC1 NTN4 CD38 PTEN GPD1 CHST15 IL13RA1 FCGR2B ADAMTS1 VEGFC CD177 CCL13 ACP5 IL7 CAST HSPD1 ASAH2 GFRA3 GP1BA DKKL1 HK2 ISLR2 MAPK12 SEMA3E RPS6KA3 HGF ANXA2 NOTCH1 PAPPA RET IGFBP2 TNFRSF11A F10 FGF5 ENG TFF3 CD200R1 CDH12 HTRA2 MAP2K3 PPBP SPARC RGMB DDC DDR2 MRC2 CNTN4 RPS6KA5 METAP1 ALCAM GRB2 GFAP AGRP CCL5 MAPK9 BRF1 PDE2A EFNA4 GDF11 HNRNPA2B1 IL18RAP GCG LYN C6 FGF2 FLRT2 RXFP1 IL2RA DSG1 PDE4D TNFRSF13B SFRP1 WNK3 PGM1 IL20 LRP1 NANOG CST3 FSTL1 RPS7 TGFB2 APOB NRG4 MMP17 CKB GNLY TNFSF15 RSPO4 PGK1 H1-2 CCL18 KLK7 TNFRSF13C LMNB1 RAC3 STK16 TNFSF12 PLA2G2E FGF6 GFRA1 STUB1 PLAT PPA1 UBB LRP1B IL17RD TLR2 CLC CNTFR TNFRSF1B CAMK2D GPI IL17RA ULBP2 SMPDL3A EIF4H CXCL10 CCDC80 EGFR PIANP MEPE HEMK2 ELANE EPS15L1 PDGFRB UBE2G2 CNTF NCK1 ADGRE2 S100A12 IL4R GFRA2 AREG CD47 CSK CKM LUM CTSF OLFM4 AGR2 FN1 S100A6 CTSS EPOR KYNU FGF10 RBP4 IFNA7 SHBG SELL LY9 DIABLO HSP90AB1 PTPN2 GDF2 LCK GHR MAPT CRP ESAM THBS2 SMOC1 DHH PRSS22 SCT DKK3 BMP6 CDNF HAAO CHRDL1 CFI CHGA CMA1 LGALS7 IFNA10 USP25 FGF7 ATP5F1B IL17A APOE ADCYAP1 HNRNPK BCL2A1 LRIG3 SELP FYN KEAP1 LTA4H SNAP25 MMEL1 NMT1 ACAN LRRTM3 SERPINA5 FLRT1 PLXNC1 IGFBP5 MATK F11 IL23R GOT1 LPO CKAP2 ADM PLA2G7 AIMP1 INHBA LYZ IL36B DSC2 MMP7 PDPK1 AMH MATN2 GZMH STAT6 SET HMGN1 TGFBI LCN2 SELE LGMN SYNCRIP THPO APOL1 CCL7 CA4 FAM3B LILRB2 EFNA3 IL12RB2 JAM3 STK17B CD84 NOG ADGRG5 APOD ROBO3 CD80 PGLYRP1 GPC5 IL1RN TNFRSF1A MUC1 PTHLH ANK2 SOD1 NAGK CST5 MAP2K2 DYRK3 PPIA FAM107B CCL17 SPON1 MDM2 PTPN6 IFNGR2 C9 CST2 CA7 ULBP1 ARG1 NACA CHIT1 CCL22 HP SERPINF1 SLITRK1 MMP13 SNRPF TAGLN2 SRC SPINT2 UNC5D MFGE8 FAM3D EPHB6 AMN CDC42BPB MET EIF5A TYRO3 MAPKAPK5 CD4 LAG3 PPY ANP32B CCL20 CCN2 NRG1 ADAM9 A2M PRKCA CDH3 L1CAM WIF1 LAYN UNC5C IL12RB1 HAPLN1 LRPAP1 REN JAM2 NME2 EPHB4 FETUB JUN ANG TPT1 TNFRSF19 GDF15 GHRL JAK2 ACVRL1 AKR1A1 XRCC6 IL17F CFP IL11 SORCS2 BCL2L1 METAP2 TPI1 VCAM1 LTBP4 GPT BMX VTN NRP1 IL19 CHEK2 SUMO3 SIGLEC7 CDH1 NR1D1 PDIA3 PLA2G10 TYMS ZAP70 ERP29 PPID BMPR2 CXCL5 CSF2 TYK2 MAPK3 PLA2G2A PSME3 EPHA10 IL9 AK1 DNAJC19 KLK6 RB1 ANGPTL4 ROR1 CNTN5 ASGR1 GDI2 CLU GPC3 GRP CRELD1 CCL4L1 FABP5 BSG PDGFC IL6R EPHA5 TFF2 GCKR HSD17B1 OCIAD1 IFNAR1 IL18BP PPIB SERPINA10 ENTPD3 CRYZL1 CEBPB PA2G4 RPSA CX3CL1 KDR NTRK3 CA2 PRSS1 LGALS3 FGG HINT1 BST1 TPM4 RELT YWHAB EEF1B2 HIF1A ADAMTS5 PLK1 PTK6 COL23A1 ADAMTS4 MAPKAPK2 PRKCI WFIKKN2 TGFBR3 AIP CA3 CD163 KREMEN2 TNFRSF12A CCL15 PTPN1 EPO TKT ARSB MBD4 FOLH1 RSPO3 FLRT3 IL17D NRCAM CNDP1 GZMA PRKACA PES1 SLITRK5 IGF1R PEX5 BCL6 PROK1 FCN3 FCRL3 EDA PTPN11 PDE7A CTSG ITIH4 CSRP3 CFL1 CCL2 FLT4 CA13 FLT3LG APCS IGF1 SNX4 STC1 CXCL16 NTF4 IFNGR1 SMAD3 CTSH SPARCL1 FGF20 SEMA3A PLXNB2 IL1R2 PDGFA KIF23 EFNB2 KIR3DS1 C7 IL6ST FUT5 YWHAE BIRC7 STIP1 ICOSLG CTSZ CXCL6 APOA1 NAMPT CD70 TK1 XCL1 MST1R LGALS3BP HSPB1 CTLA4 NEGR1 CTSC CHL1 ERBB2 SERPING1 EDA2R PSME1 FGFR1 PF4 LILRB1 ZNRF3 WFIKKN1 FGF4 MMP2 FST AURKA PRLR CD274 IL3 BTK SNCA CADM1 BGLAP NR3C1 LGALS9 OAS1 CASP3 LRRTM1 CFH CXCL9 PKM IL25 ADIPOQ PLG TNF PDE3A PLA2G5 GAPDH NLGN4X FGFR4 REG4 BAD CAMK2A PSMA6 CST4 BIRC5 C1QBP VEGFA IMPDH1 TNFSF9 ENO2 TEK S100A7 DPT LIFR KIR2DL4 CCL11 TEC GH1 ENTPD5 TGFB3 CAMK1 SGTA CD59 TGFB1 MASP1 PIGR PDXK TBP CLEC4M CHST6 TBK1 DYNLL1 ABL2 ECM1 BMPER LGALS4 CDON FGFR2 CSF1 MYC FGF23 AIF1 PON1 IL10 PLAUR CHEK1 IL13 PRKCZ SERPINA1 SHC1 CD93 CLEC7A ESD NXPH1 ABL1 BMPR1A CDH15 DCTPP1 GRK2 GRN UFM1 CFHR5 SERPINA3 STX1A MPO CCL16 RGMA
Column: elife-61073-fig1-data1.xlsx-sheet1-Unnamed_10; elife-61073-fig5-data1.xlsx-Sheet1-Unnamed_1; elife-61073-supp1.xlsx-S_file_1B-Unnamed_11
Caption: were associated with chronological age at Benjamini-Hochberg false discovery rate (B-H FDR)≤0.05 (Figure 1A; **Figure 1—source data 1**)  Results from the association analyses of 1301 proteins with chronological age in the InCHIANTI study

Genes (612): UBE2G2 FGF7 SIGLEC14 LIN7B APCS F10 CTSA SMOC1 TNC C9 TPSB2 IFNGR1 LCMT1 SERPING1 PDE11A PAPPA IL17F TIE1 PRTN3 GZMA LTBR EFNB1 MST1 HSPA1A ZAP70 SEMA3E BMP10 BMP6 CDH1 ESM1 CXCL1 IL6 LRIG3 BST1 GSN TFF1 VEGFA EIF4H PCSK7 CASP3 ANP32B GPC6 GRK2 ADAMTS13 SEMA6A CCL4L1 CCL18 PCSK9 IL5RA CXCL9 NCR3 DSC2 LY9 TNFRSF18 POSTN PTK6 PROC F2 NID2 EFNA2 NID1 F11 PTHLH CDH2 CFHR5 RELT NTRK2 DYNLL1 FSTL3 DCTPP1 CRIPTO PI3 WFIKKN1 CCL28 PRLR BCL2A1 BMP1 RGMB CA13 CCL25 S100A7 PLG CXCL11 REG1A TYK2 TNFRSF19 SGTA ADAM9 LUM KIR2DL4 RB1 AHSG CXCL6 CKM CSF2 CXCL10 PLAUR LPO SECTM1 MMP2 CCDC80 IL1R2 SCARF1 RETN SERPIND1 CNTN4 ACP5 TNNI3 GHRL C3 DCTN2 SMPDL3A CCL3 PDCD1LG2 CD274 TNNI2 SET FGG OPCML FCGR2B CAT KLK6 HP SPON1 INSR TGM3 PFDN5 PIGR POMC FCGR3B OLR1 ACY1 RSPO3 ABL2 CCL16 NRXN3 THBS2 TNFRSF21 DDC AKR1A1 PRSS22 PGM1 HHLA2 DKK4 CCN6 MBL2 SERPINA1 KAT6A IL34 LGMN GNLY CKB MPO CNTFR AIP POR ERP29 PGAM1 MB SPOCK2 PRL ASGR1 FLRT2 FABP3 PDGFRA IFNB1 CCL19 ADIPOQ SPP1 EHMT2 H2BC21 PSMA2 PDPK1 TNFRSF1A SLAMF6 RARRES2 NTN4 NXPH1 TXNDC12 TNFRSF8 IL6ST RET CTSD LRP1 HSPA8 MDK GPC5 HMGN1 MMP8 IL18R1 LGALS9 CXCL8 PGF PLXNB2 IL27RA GOT1 IL23R GFRA2 CAST MCL1 PPP3R1 CDON LILRB2 TNFRSF13C ASAH2 CSF1 SRC LTBP4 CCL2 CCL15 LYN SERPINC1 EFNA5 TNF LGALS3 TNFRSF6B CAMK1 VWF BRF1 ACAN GDF15 CD59 ENO1 IL13RA1 HS6ST1 UBB CST3 KIT DPT LYZ CTSV STAT1 SEMA6B JAK2 CAPG IL1R1 CHST15 ANG PLAU MMP17 IL15RA TNFRSF10D CLEC4M LTA4H CXCL12 FAS TLR2 TIMP2 CNTN2 EFNB2 FETUB MAP2K4 NRCAM CFD CHL1 LAYN FABP5 HAVCR2 DKKL1 PLCG1 EPHB6 AFP C7 TNFRSF9 IGFBP3 CYCS H2AZ1 CA6 RTN4R IL22 CHGA SOD1 CADM3 ERBB3 CA4 MICB BCAR3 IL16 MSTN CCL3L1 C1R AMH ESAM IGFBP1 PTN TNFRSF11B EPHA1 CCL11 IL17RC METAP2 IL22RA2 EPHB2 BID DUSP3 DKK3 PLXNC1 PAFAH1B2 NTRK1 FABP1 EIF5 GPD1 MIF NTF3 EGFR GCKR FRZB GCG HPX SFRP1 TFF3 IL9 ROR1 AFM CST1 SYNCRIP SERPINA5 SLITRK5 CDH3 TFPI IFNG HGF IMPDH2 LCN2 BCAM ADAMTS15 RPS27A COLEC12 NUDCD3 NME2 NTN1 NOG SPARCL1 FUT5 SAA1 SLPI LMAN2 EPO SPINT1 ADAMTS4 CD109 ANXA2 JAM3 DLL1 IGFBP7 APOA1 GAPDH GPNMB CLEC11A C2 CD48 SORCS2 FLRT3 ANGPT1 INHBA CCL17 IL19 IGF2R MED1 MASP1 PLA2G2A PRSS2 IGFBP4 SOD3 TNFRSF10B MAP2K2 CSF1R KEAP1 SIRPA SERPINF1 SST PTPN6 IBSP CTSZ S100A12 IL2 GDF2 CTSB IGFBP2 NEGR1 GHR CSF3 GFRA1 CFC1 MMP7 APOL1 KLK7 H3C1 RASA1 KDR MMP1 BOC ZNRF3 LTF TPM4 JAM2 TGFB3 NLGN4X TNNT2 NBL1 SHBG CD200 NAMPT EFEMP1 REG4 EFNA4 CXCL16 CAMK1D CD27 BGN STX1A SOST UNC5D PTH SERPINA4 CD300C EDA2R TF F5 IL1RN CX3CL1 SELL PAK3 PTEN SLAMF7 DIABLO LGALS3BP IGF1R KLK3 PDE9A PRKCA CLU IMPDH1 SH2D1A MICA TGFBR3 LGALS7 GSTP1 H2AC25 CD4 GPC3 CNDP1 PRSS27 ARSB CDH6 CCL23 EPHA5 KPNB1 IL18BP CRK CRP RAD51 ITIH4 IL10RB CST2 COLEC11 BCL2L2 SOD2 B2M TFF2 CA3 HSPB1 JAG1 AMIGO2 ETHE1 COL18A1 CRELD1 PTPN1 GAS1 GRN CFI TNFSF15 FGF20 FAM3B AURKB CHI3L1 VCAM1 CKAP2 CCL1 MRC1 CCL14 CDNF EPHB4 ISLR2 ANGPTL4 MSR1 OMD ANXA1 SHC1 F9 DLL4 FCER2 LILRB1 FTCD NPPB GP1BA FGF23 ICAM2 RBM39 LSAMP CD93 HDGFL2 CD177 PRKCG LYVE1 FGFR1 LRPAP1 DCN SNRPF PLAT STK16 CTSF C5 MATN2 TIMP1 CXCL13 F3 L1CAM PPY ISG15 TNFRSF13B CLIC1 CD84 EPHA2 WFIKKN2 BCAN MMP12 ERBB4 APOD MIA CHRDL1 CD33 MUC1 PIANP MAPK11 SCARF2 SERPINF2 PDGFRB ICAM5 IFNA10 NTRK3 CD55 IL10RA CD38 KLK12 LAG3 UNC5C SIGLEC7 ADGRE2 ARTN TGFBI PGD STC1 CHIT1 MMP10 DSCAM KIRREL3 IDS SERPINA3 BGLAP IL25 NRP1 TNFRSF17 CCL7 STK17B NPPA IGFBP6 RSPO4 ECM1 ALCAM REN CST5 TNFSF8 CSRP3 LEPR MAPK8 CCN4 TPM2 MSN NOTCH3 RAC3 PDE4D CHKB CD163 NRXN1 NCAM1 IL36A TNFRSF1B FSTL1 CADM1 CFH PSME1 IL6R MRC2 KLKB1 PRKACA FAM3D CTSS IL33R VTN TNFRSF14 ANGPT2 DDR2 NCR1 TNFRSF4 THBS4 VEGFC CMPK1 HNRNPA2B1 C1QBP NAGK ALB ADAMTS5
Column: elife-61073-fig4-data1.xlsx-Sheet1-Unnamed_1
Caption: them remained significantly associated with mortality after adjusting for covariates (age, sex, study site) (**Figure 4—source data 1**)  Results from association of age-associated proteins with mortality in the InCHIANTI study

Genes (71): PRL TFF2 FSTL3 PRSS27 CHIT1 KLK7 ISLR2 EFNA3 SFRP1 DPT DKK3 TGM3 MMP12 KIT RET FAS SOST MIF SMOC1 IFNA10 IL19 KLK3 EDA PGLYRP1 ENTPD5 CST6 ROBO2 VSIR CXCL1 TNC CDH5 SIGLEC6 LRP8 CCL16 LAG3 CSRP3 PTN SECTM1 CD5L GDF15 REN EGF CLU BCAN BOC RSPO4 NTF3 CHI3L1 LPO LMAN2 NPPB EGFR CXCL10 HMGN1 CTSV ADAMTS5 AGRP CDON CCL21 ICOSLG CTSF REG4 CTSD CHKB VEGFA SELL FTCD PLXNB2 UNC5D ALB IGFBP3
Column: elife-61073-supp1.xlsx-S_file_1D-Unnamed_1
Caption: least one CpG that mediated the association between age and protein abundance (Psobel <0.05; **Supplementary file 1A**)  Supplemental tables.(1A) Age-associated proteins mediation by DNA methylation (1B) Age-associated proteins at different age waves (1C) Age-associated diseases considered for Mendelian randomization (1D) 76-protein signature weights (1E) Enrichment analysis of proteins associated with mortality and multimorbidity

Paper: PMC7723412
